Source: Rummagene, which extracts columns of genes from supplementary tables. Genes are given as human symbols even where the study used another organism, and not in the table's order.

Genes (336): ATP5PF, NR1H3, TAT, MRPL46, PIP4P2, PGM1, AKR1C3, TCEA2, RPL29, PGK1, MRPL12, RASSF1, SUCLG1, DCAF11, THBS4, MFAP1, RPS3A, RPL17, CALML3, NDUFB8, PSMC2, PSMD2, COL11A1, MMP9, EXOSC4, ACTA1, STN1, CDK5, MRPL52, ATP6V0E2, NDUFV1, SNX3, PFDN4, RPL9, GAP43, GAST, KXD1, ARNT2, COMMD1, IMP4, TCP1, EIF1, LGALS1, PTEN, MVD, ARPC1A, MRPS34, POLR2J, NOS2, GUK1, LYRM4, BPGM, BOP1, PINK1, AMOT, SLC25A5, PNPLA3, LSM6, VDAC2, ATP6V1G2, GAPDH, COXFA4L2, MICOS10, EEF1G, ATP5F1D, SERBP1, MRPS15, PSMB5, SMARCC2, HRH1, MAP1S, NPLOC4, ATG2A, LDLR, CERS6, HSD17B8, SYMPK, MAP2K2, WASL, HSPBP1, PPARG, COX4I1, BAG5, ECI2, ATP6V1F, GPS1, UBXN6, ASGR1, ADRA1B, UQCRQ, SUB1, NDEL1, F7, ATP5PD, CD63, RPS2, CCNE1, PARD6A, MICOS13, UFD1, PMVK, HSD11B1L, MTMR14, MRPL27, MRPL53, ABI1, WDR36, HRAS, UBXN8, RPS7, MRPL18, MLST8, MPHOSPH6, LCP2, LSM1, RPL5, ENTPD3, SLC32A1, HGF, RPA3, PHB2, CSH1, PSMC1, NHP2, ISCU, PMPCB, GABARAPL2, KCNJ12, PRR5, WIPF2, TIMM9, ACAT1, PMM1, CD81, ASGR2, UBL4A, LSM4, PPID, CD4, ADRA1D, PSMD4, COX6B1, SPI1, FAH, MZT1, GPC1, MRPS18A, MED9, NDUFB2, PPIL1, NDUFAF4, TNNT2, DCXR, ECHS1, SUPT6H, ACTN2, MRPL57, KRAS, RPL8, CSNK2B, RAB3C, GET3, PRPF8, RPS5, PMPCA, TCTN3, IMMT, NDUFB4, ENO1, TRAK1, PSME3IP1, COX7C, STIP1, CCT4, MRPS21, ALDH9A1, PAX6, NECTIN2, NDUFA7, ECSIT, DLD, AMPD2, AKR1B1, IDH3G, B9D2, TMEM231, TSPO, NCKAP1, PSMB7, POLR2H, MAP2K4, MAGI1, UQCRFS1, EIF3H, ATIC, PHF20, BAD, NME4, ECPAS, ETFDH, LSM10, PTPA, FDX2, ALDOC, RPS27A, CDO1, TUBGCP4, BCL2L2, PRKCZ, PFKM, RIMS2, SUPT4H1, AKT3, PDK3, RPS26, MYO5B, GPX4, RGS5, RAD23B, MKKS, ATP5F1A, NEDD8, PRDX5, HIF3A, CIAO2B, SF3B2, COX8A, CD14, TIMM23, POLR2I, NDUFS6, PWWP3B, RBM17, GPX3, CKAP2, OTUB1, PAFAH1B1, ITGB1BP1, RAB11FIP5, NDUFA8, STAR, ALDH2, HPRT1, NDUFS3, SLC25A4, DNAJC5, SDC1, UQCRH, ATG101, RRS1, GNAQ, ALDOA, MFN2, CCKBR, COL5A2, RPL18A, RPS19BP1, KITLG, GMPPA, RPS21, ATP5MK, MAF, PA2G4, EIF4B, ERCC1, FBXW7, KCNJ14, TPI1, NDUFAF8, VPS35, PPP4C, WDR45, BMF, CYC1, PDHA1, MRPL14, ATP6V1A, SOD1, POLR2E, TUFM, SKIC2, LAMTOR5, PRDM16, RPF2, FBXW5, ROMO1, PIK3CD, EDF1, NDUFAF5, IGF1, TXNL1, RPS15, MIF, COPS9, CCDC124, ETFB, ECI1, ZYG11B, NDUFA13, SPHK2, CENPF, MRPS14, MRPL33, PVRIG, RPL10L, CCM2, COPS6, TIMM21, MGLL, CD3D, VAV2, AKR1C4, SQSTM1, EBNA1BP2, CTH, THBD, MED7, NF1, ACOX2, STUB1, NDUFB9, CIB1, HSPB3, FKBP4, EMG1, PSMC3, DHFR, NDUFA12, ACAA2, XYLT1, PLCH1, NDUFS8, NR1H2, PCSK9, SRP9, HSPH1
Column: 13229_2024_632_MOESM4_ESM.xlsx-URGs_string_interactions-node1; 13229_2024_632_MOESM4_ESM.xlsx-URGs_string_interactions-node2

Genes (888): KCNS3, RINL, AMPD2, CDK11A, TUBB8B, ADAM33, SIK2, LAMB3, ZNF648, RPS26, SNX10, PCBD1, MIMS1, PUS3, MFGE8, EVX1, ATP1A1, MRPL52, KHDC1L, FBXL14, TEX30, PPP1R9B, NIBAN2, MON1A, MYOM2, PFDN4, RPRD1A, KCNAB1, TSPO, CCDC124, ETFB, ALDH2, MEDAG, PMVK, NAXE, PRPF8, DBNL, DCAF11, PCSK1N, PLEKHO1, CRLF1, VDAC2, MRPL27, UBL4A, KCNK5, EIF4B, SERPINF1, GNG3, LSM1, GGCT, CHST7, TEX13B, UQCC3, RAB11FIP5, EPHA10, ZNF277, ATP6V0E2, LYPD1, ITGB1BP1, RTN2, BAD, THEMIS, COA1, GATB, AKR1C4, SLC66A2, TADA3, LYRM4, ABI1, XYLT1, ATP5F1A, PHB2, HAGH, MMP9, IL17D, TRIB1, ZNF433, SH2D2A, TMEM192, MED9, SCG3, ARSF, TSR3, INAFM2, RPL17, RPS27A, PMPCB, PHF23, TRABD2B, USB1, FAH, GLRX, COASY, AMDHD1, KBTBD13, C1QL3, SOD1, CCKBR, KCNT2, CFAP36, SELENOK, BAG5, GRIN2C, RBMS3, CRH, NLN, ACP3, NDUFB2, ST6GALNAC4, DHDDS, AMZ2, LSM4, TMEM40, APLP2, TP53BP2, SLC25A11, GLI3, TEX29, COPS6, RPF2, GAPDH, NDUFV1, FBXW5, HS2ST1, ECSIT, FGGY, LAMA2, GFPT1, EGFL7, MRPS21, BEST2, SAMD9L, RNF182, SDR39U1, EBNA1BP2, FKBP4, ENTREP3, ACTN2, SUCLG1, PDHA1, CDCA5, MTFP1, KIF1A, SLC41A3, NR1H2, USE1, DMAC2, WASL, POLR2H, DENND2D, ECI2, RPL29, SPRYD3, EDARADD, STAR, FITM2, COPS9, PA2G4, AKR1C3, FARSA, EIF1, KRTAP19-8, MRPL33, HINT1, MRPL18, CTH, VAPB, THOP1, RASSF1, HSPB3, STOX1, DPP7, COX7C, SLC25A24, CKAP2, EN2, GAP43, EMID1, FOXA3, FIBP, RPS3A, POLR2E, TAC1, CMTM4, UQCRQ, COX4I1, SMIM20, NDUFB8, TMEM14B, MT3, KIAA0232, OR14I1, PDK3, POLR2I, AKAP6, PGCKA1, NDUFAF4, TUBGCP4, ALS2CL, DCTN3, ABCC6, MKKS, ZNF354A, ACHE, PPP4C, ANAPC11, CLDN12, LYLDT1, PANK4, OTUD6A, STIP1, SUPT6H, CHLSN, CHRNA7, RCN1, DDAH1, MTLN, PRMT5, CDK5, MROH1, SOBP, EEF1G, TMEM132C, RTN3, TPK1, ASGR2, KIAA0319L, PPARA, CBLN2, RIT2, COMMD1, PTPA, SECTM1, WIPF2, PKP3, ATP5MK, ARHGEF4, TYSND1, KRTAP2-3, GGNBP2, ORMDL1, NDUFB9, MIF, FAM89B, WDR41, SMUG1, MPND, RAD1, TXNL1, RPA3, MSRB2, PRXL2A, BAP1, APEH, NDUFA8, PIN1, ENO1, EMG1, PCSK9, RTN4RL1, CAPNS1, LDOC1, RND2, CALHM1, RPL18A, MGLL, UBXN2B, ABHD10, TWIST1, SV2B, TAT, VXN, NARF, CD81, ZSWIM9, ADAMTS2, CST3, COX6B1, GAS2L1, HOMER1, INHBB, MIEF1, RPL5, NKX2-6, GFRA3, DACH1, NOVA1, CERS6, ATIC, TCTN3, TNFRSF11B, ABTB1, SQSTM1, PRCP, STXBP5, SAT2, ABCC12, TPI1, KLK7, GYS1, DNAJA3, MPHOSPH6, MARF1, ATP6V1F, SOX5, DNAJC5, MED7, PRSS55, GAST, PSMC2, NDUFAF8, CRIP1, SLC12A7, FBXO16, HPR, ATP5PD, CD3D, SKIC2, DDX41, ARNT2, RAB3C, MEF2B, SPRY4, EPOP, DEAF1, NOSIP, RPL8, PMM1, CIB1, HAX1, TFPT, PPP1R12C, PCDH8, SLC25A14, TUFM, TMEM185A, BCKDK, RAB6B, TCP1, AKAP11, RPS15, STUB1, BMF, FBXO28, ARFIP2, TRMT10C, PIK3CD, RPS19BP1, CDKN2C, CDKN2D, SF3B2, TMEM181, METTL9, UQCRFS1, DIO2, RBM17, WDR24, GUK1, PPARG, CYP2W1, CRELD1, CD320, MPC2, DLD, ALDH9A1, SSC5D, EYA2, TMEM160, ENTPD3, LAPTM4A, ADRA1D, PINK1, B4GALNT4, ZNF25, CDT1, SCAF1, WDR36, OR5L2, PPP2R5E, NDUFB4, PSMC3, CA11, ALDOA, FDX2, MICU1, NEDD8, RPS2, SOX7, OR13A1, AMN, PCYT2, SPATA20, SLC25A48, CXCL3, DEDD2, DCXR, PRDM16, KLC2, ATP5PF, SLC3A2, ANGEL1, BPNT2, TCF7L1, CD14, OBSL1, IMP4, ORMDL3, TAS2R39, GNA14, B4GAT1, ALDOC, PRDX5, RAD51AP2, COX8A, AKT3, DBNDD1, PABPC1L2A, CA10, MRPL53, TMEM54, NANOS3, COA3, PEX14, ZNF584, PDLIM7, NUDT14, TTC27, FBXL8, POP7, STRA6, GALNT9, SACK1H, LSM10, STRAP, OR2AG2, RGS5, CSTPP1, HSPH1, PTH2, BTBD9, GNAQ, MAP2K4, UQCC5, VILL, COX17, IL21R, ETFDH, TNFSF12, TCTA, NSF, ECPAS, ELMO2, LRP3, CALML3, GPX3, ADTRP, LSM6, DOCK6, SELENOW, CUEDC2, PSME3IP1, DNM3, UFD1, CKAP4, NAA10, CIB3, RRS1, ARHGDIG, FHOD1, NEURL1, PGM1, RANGRF, HNRNPA3, MOXD1, MADCAM1, MFN2, SMARCC2, CENPS, PAX6, HRH3, LTA4H, GPR158, PMPCA, TPGS1, CDIP1, ATP6V1A, VAV2, DIPK1B, UQCRH, DCUN1D5, SPI1, ADRA1B, UBE2QL1, CTXN3, PNPLA3, PSMB5, MSI2, FLAD1, NDEL1, PMS2, TRABD2A, EXOSC4, CCDC3, NIPSNAP1, IL10RB, KRAS, CIMAP1D, ARHGEF17, NDUFS8, GMPPA, ASPHD1, GPR137, HSPBP1, ZBTB41, SLC35A2, SLC25A4, HSD11B1L, SBF1, SPMIP6, UBXN8, AFF3, CCM2, SUPT4H1, MRPS14, ACAA2, THAP11, TCEA2, MDFIC, CDH10, HEXD, CDO1, MT1B, KCNC2, MRPS18A, TIMM9, KCNJ14, RIT1, GPR143, ECHS1, GFOD2, KCNJ12, RIMS2, PC, OTUB1, THBS4, GBF1, MANBAL, TMEM182, DTNBP1, MAIP1, MRPL46, ACAT1, NDUFA7, EMC4, ROMO1, UBXN6, RFLNB, PFKM, RNF41, CLEC2L, HES4, GPR20, WDR45, TIMM21, LCMT2, DUSP28, VPS13D, RMND1, CD83, WNT7A, NME4, COL11A1, LRRC73, ENDOU, MRPS15, FAM234B, METAP1, RUNDC3A, LGALS1, SSR2, EBPL, VIT, PKMYT1, MVD, SERBP1, LDLR, RPS21, PRR5, SNX3, PVRIG, NSG1, GABARAPL2, EIF3H, YJEFN3, MAP1S, TMED1, DUSP3, GUCY1A2, NETO1, TPBG, DHFR, ZBTB7B, MYT1L, KXD1, DGCR6L, ABHD12B, PGK1, AMOT, POLR2J, E2F3, CENPF, MCTP1, COL5A2, WNK2, ILRUN, MOB2, BAIAP2L2, ARF5, GPR108, RGL3, CTXN1, SOD3, HSD17B8, SLC25A26, SWI5, IL11, BPGM, LONP1, LAMTOR5, GET3, SRP9, CD37, SEMA6B, RREB1, PHF20, STEAP1, MRPL14, ZNF423, DGCR6, NOS2, CSGALNACT1, GNG5, MCRIP1, BEST3, S100A1, SLC67A1, TIMM23, PSMD2, MTMR14, MRPL12, MSLN, ARL6IP4, CHRNB1, TWF2, VPS35, SYMPK, CCNE1, TNNT2, ANKRD35, INKA1, LCE1F, DMAC1, PSMC1, ZNHIT3, P4HTM, C1orf54, LRRC4C, RAB15, KBTBD11, RPS7, B9D2, GPS1, IGF1, AKR1B1, GOLPH3L, CAMK1G, LYPD6, NUDT16L1, CASP7, MAF, PAFAH1B1, PWWP3B, ZNF576, OXSR1, MFAP1, S100A6, HIF3A, EEIG2, NDUFS3, ATP5F1D, ATG101, COXFA4L2, WTIP, UNC5A, FBXL15, HINT2, SELENOH, PCM1, LCP2, EIF4E1B, LRRC8B, PARD6A, BOP1, PYCR3, SEBOX, RPL10L, SPHK2, SUB1, PROS1, NPM2, TMX4, C1orf50, IMMT, PIP4P2, AKAP8, ZNF777, MMADHC, MYO5B, TXNDC17, PITX3, HRH1, TTC19, ECI1, ASGR1, BAALC, TMEM231, STBD1, VSTM2L, TNK2, TBX2, DYNLT3, SLC32A1, NR1H3, FUNDC2, PSMB7, PLCH1, R3HCC1, ZNF469, MZT1, NDUFA13, SSBP4, ISCU, EID2, MAP2K2, P2RY14, SLC25A5, PPID, LYPLA1, SND1, RLN3, RNF150, FJX1, IFTAP, CYC1, CKB, RPS5, MRPS34, TMEM101, DLX2, SLC12A5, NF1, MBD1, GPC1, QTMAN, AMIGO3, SMIM43, DACT3, NUDT22, NDUFAF5, SPECC1L, MICOS10, CXCL14, MICOS13, GPATCH4, MLST8, NRIP3, CIAO2B, CALY, TLCD5, BCL2L2, PRDM4, SNF8, MAGI1, NECTIN2, THBD, RAD23B, ESAM, HRAS, NDUFS6, CD4, SFXN4, CD63, ZYG11B, TNRC6B, NPLOC4, S100A13, RETREG2, CHST11, NMU, AIFM3, HPRT1, KRTAP10-10, NUDT10, PHF24, PDXP, LHPP, WFDC1, DALRD3, TRAK1, NDUFA12, EVI5, PPM1F, FBXW7, HGF, MSANTD4, DNASE1L1, CCDC107, NTHL1, DNAJB14, FGFRL1, PPIL1, NEK11, PPP1R11, TMSB4X, NCDN, ZNF219, CTSD, SPON2, CSH1, ZFP1, CLU, TMEM184B, MPG, TFE3, IDH3G, STN1, AP2S1, GPER1, TNIP3, GPX4, CDK16, ERCC1, MRPL57, ATP6V1G2, PRKCZ, IGSF21, BRD3OS, CST5, F7, RER1, BMP10, NPFFR2, MSANTD1, TSPAN5, RPH3AL, CSNK2B, ACTA1, SVOP, RPL9, SMIM10L2A, UFC1, NCKAP1, RILP, PTEN, ARPC1A, UNC45A, NHP2, CGREF1, DRICH1, EDF1, TAPBP, SOX1, GPNMB, SNX17, ACOX2, ATG2A, CCT4, SDC1, ATP2A2, PPP2R5B, PSMD4, UBR4, CFDP1, COG4, ZNF671, KITLG, ZNF157, SALL2
Column: 13229_2024_632_MOESM4_ESM.xlsx-URGs_node_degrees-node

Genes (103): BRD9, UIMC1, EXOSC8, SPAST, KBTBD6, NUP153, MSH2, NEIL1, TCERG1, SUPT20H, BCL11A, RAD17, SAV1, RAD9A, RBBP8, SMARCD1, LATS1, TIMP2, SNX27, ARID1B, BDKRB2, SGPP1, RUNX2, EXOC1, CCAR1, STAT3, NEIL2, JAK2, SNX4, NPHP4, EXOC7, RBM22, ERN1, TADA1, INTS13, YTHDC2, PSEN1, GNAI1, SUN1, NRAS, CLASP2, EXOC4, BCOR, SP1, SMC6, ACVR1B, HLTF, PRKCI, PTGS2, ERBB3, ERCC8, ATP8A1, IGFALS, MLLT3, MLH3, MMP16, VAMP7, STAP2, ATP11A, EIF4A3, GNAI3, NUP43, DOP1A, PIK3R2, ACVR2A, SNX1, IGFBP3, SNX30, RSAD2, IFNAR2, KLHL3, NELFA, MCPH1, PTPN2, MDC1, CDK5RAP2, STH, CLASRP, PTTG1, NIPA1, PCNT, MON2, FXR1, HNRNPK, XRN1, STAT1, CHMP2B, PPP2R2B, ELOA, RBM14, INTS6, FGFR2, UHRF2, KANSL1, DIS3L2, PHF5A, BRD2, ACER2, BRD3, KLHL9, PTTG2, PCNA, STAM
Column: 13229_2024_632_MOESM4_ESM.xlsx-DRGs_string_interactions-node1; 13229_2024_632_MOESM4_ESM.xlsx-DRGs_string_interactions-node2

Genes (487): PTTG1, MRPS5, L3MBTL1, TAS2R30, MASP2, C7orf25, RSAD1, TMEM39A, SNX1, TRAPPC10, ABRAXAS2, TXNDC9, CEP57, SMG9, H3Y1, SLC38A6, STK31, SGPP1, CFAP44, TADA1, CFAP70, UBALD2, CLASP2, KIAA0930, NSUN2, FAAH, ZNF678, CDC14C, KLHL32, KBTBD6, SYS1, ZNF548, NCBP3, TCF12, PIGC, KAT6A, ANKS3, FXR1, KIAA0319, CPOX, PHF3, RELCH, PGAP2, JAKMIP2, NUP43, DUS4L, SPIN4, RBM14, HERC4, ZCCHC7, BRWD3, CARD8, CAV2, CTTNBP2, BHLHE22, KMT2E, CHMP2B, CFHR3, DIXDC1, SLC30A7, MDC1, ZNF81, LMTK1, SPOCK1, WHRN, MYCN, LTO1, HS3ST4, CCDC112, SNX27, ANKRD23, TSHZ3, INTS6, WNT3, SUPT20H, USP32, SAV1, PPHLN1, SPIDR, ZNF347, UGDH, ZNF789, METTL18, RAPGEFL1, SPRYD4, IRF2BP2, NLGN1, PCDH11X, SUMF2, RBM4, GREB1L, KPNA3, SDCBP, UCP2, PXDN, ZNF257, ANKRD18B, CREG1, ATE1, DGLUCY, NXPE3, SLC35A1, PIK3R2, IGFALS, CCNY, POGZ, PLXDC2, MDM4, EXOC1, SLC22A15, CABCOCO1, RSAD2, HIPK3, NPHP4, BIRC6, STON1, TRIT1, ATP8A1, SEMA5B, GEMIN5, TMEM267, ACVR1B, SKI, TRHDE, TAS2R14, CSAD, DHTKD1, TAS2R13, NELFA, GPATCH2L, SNX29, ELOA, GLT8D1, GANC, ZNF140, RAB11B, TIA1, WDR75, ARID1B, ELAPOR1, ITFG2, BRD9, SLC8B1, UIMC1, PLXNB3, TRPV1, N4BP2, CLASRP, TRIM66, PCDHB11, CD22, MLLT3, VPS39, SLC26A2, UST, CCDC122, ST8SIA4, ENTREP1, DNAJC8, ST6GAL2, LRP2BP, PTTG1IP, RFT1, TMSB4Y, SLC30A4, P2RX4, TBCEL, USP38, CACNA2D1, BROX, STAP2, GPHN, ZC3H4, KLHDC1, NR2C1, SFSWAP, SH3D19, DGCR8, GTPBP8, PTGS2, ABCA6, FAM204A, MLH3, ANP32D, KLHL3, HLTF, BRD2, ARGLU1, EIF4A3, EXOSC8, RBM12B, MORC4, FGFR2, DOP1A, ZNF155, ZNG1A, TOGARAM1, WDR97, HAUS3, TENM4, TMEM165, KIF5C, PDE1C, RABGAP1L, SENP6, ZMYM2, PSMC3IP, TMSB15A, RCBTB1, ZNF180, RPS6KA5, ZNF274, POT1, CHD2, MBP, PABPC5, ZNF534, NR2C2, SCARB2, GPR135, STAG3, GNAI1, CEP135, PRIMPOL, PRPF39, GALK2, THAP9, VAMP7, MAP3K7, ZNF772, CEP170, NEIL1, PICALM, FBXO4, RBFA, GTF2E1, PWWP2A, RLF, CDIN1, RPAP3, UBR2, CYLD, GABPA, MAMLD1, WDPCP, ANKRD13A, EEF1AKMT3, PDGFA, TMEM38B, RBM3, AIDA, KLHL9, RDM1, ZNF749, ASAP1, MCPH1, SMARCD1, FANCL, SERPINA3, ZNF674, TAS2R43, WDR27, MTERF4, PPP2R2B, CORO1C, IGFBP3, BDKRB2, XPNPEP1, NUP153, SNX19, RAD9A, NASP, C11orf71, ATP6AP2, DIS3L2, ABCG1, NIPA1, CTAGE9, EXOC7, SPAST, YTHDC2, LGR5, SSH2, EVA1C, TMEM87B, HOMER2, ZNF449, RBM22, STAT3, SPEN, MATN2, USP14, RPIA, CDK5RAP2, STAT1, PCNT, OSBP2, SMC6, DIPK1A, PLAU, LRIG2, DNAAF9, FARP2, KMT2C, CEP120, CLCN4, ERCC8, USP6NL, BRD3, ACVR2A, CDKN2AIP, SPDL1, ABCA5, KCTD18, MARK3, CLK2, TM7SF3, SPTLC2, NAB1, WWC2, GOLGA8A, ATXN1L, ERBB3, EXOC4, PHACTR4, TOB1, OR2AK2, GON7, TBC1D8B, PSMG2, ERI2, COL11A2, XRN1, LRRTM1, SAMD5, HCFC2, GNAI3, NHLRC3, PTPN2, ACAD11, ANKRD44, RAD17, CCAR1, ZEB2, GEN1, ARID3B, TMC6, ANKRD13C, ANKRD36C, STAM, TCERG1, MMP16, INTS13, ERO1B, ANKRD45, EIF2S3, BTG3, ZNF132, TM9SF3, PCDHGA3, RASL12, FRY, CFAP91, UHRF2, ACER2, TRPC1, SLC35B4, ASTE1, RUFY1, EWSR1, SIRT1, MRS2, JAK2, SUN1, ILDR2, SEL1L3, PEX1, MON2, RNF217, IPMK, RCAN1, BBS1, CENATAC, RUNX2, LRRC55, ZNF700, MAN2B1, RAB3B, TMOD1, NFYB, CXADR, MTERF2, REL, UBA6, YIPF4, CPD, KANSL1, SBDS, ZSCAN21, PATJ, NRAS, KCTD7, ERCC6L2, LATS1, STH, PDCD4, BSDC1, ELAPOR2, PAXBP1, NAP1L3, RAB1A, OSBPL11, AASS, PHTF1, ZNF786, PTTG2, TUBGCP3, VWDE, TPT1, NLGN3, PCDH11Y, SMIM14, ZNRF1, HDAC7, RBBP8, ATP11A, DPYSL5, TET1, EXOG, IFNAR2, PCTP, WDR1, ICA1L, NDST1, THSD4, BKGD, SNX30, MAK16, KDELR2, ZNF785, ZNF577, MKNK1, ALDH8A1, PCNA, USP49, ANKRD36B, SP1, ZNF317, TDP1, BCOR, LRCH3, ERN1, CMKLR1, ACTR3, NEIL2, PSEN1, ISG20L2, ZBTB2, RDH5, ATRX, PRKCI, ZKSCAN8, SLC50A1, LARP1B, COMMD2, ZNF620, FOXK2, SLC66A3, TCHP, TPTE, GET4, PHF5A, TIMP2, MSH2, SLC25A16, MIPEP, RAB9A, ZNF234, BCL11A, SNX4, PHF2, HNRNPK, JCAD, FBXO36, LRRC34, UNC13B, CRISPLD1
Column: 13229_2024_632_MOESM4_ESM.xlsx-DRGs_node_degrees-node

Paper: PMC11705879
